Gene lists read by software from the paper's tables and supplementary files (Rummagene). Names were converted to human gene symbols, whatever the organism studied; row order is not kept.

Genes (5): ATP2B1, CDKN2A, GIP, TJP1, TRPV6
Column: PRP2-13-e70148-s003.docx-5-Protein

Paper: PMC12269533
